Paper: PMC8581317
Source: Rummagene, which extracts columns of genes from supplementary tables. Genes are given as human symbols even where the study used another organism, and not in the table's order.

Column: JCMM-25-10747-s002.docx-2-Sample_name
Caption: impact of preservation conditions, cell viability was first analysed using Trypan blue staining (Table **S1**)  Table S1‐S3  Click here for additional data file
Genes (15): BDNF, CCL2, CCL5, EGF, FGF2, HGF, IDO1, IFNG, IL10, IL4, IL6, KITLG, LIF, TNF, VEGFD
